Paper: PMC4348329
Gene lists read by software from the paper's tables and supplementary files (Rummagene). Names were converted to human gene symbols, whatever the organism studied; row order is not kept.

Column: v1.xml-Table_4-Markers
Genes (5): GPT, ARL6, MST1, ARID4B, LCAT
